Paper: PMC5739964
Gene lists read by software from the paper's tables and supplementary files (Rummagene). Names were converted to human gene symbols, whatever the organism studied; row order is not kept.

Column: v1.xml-Table_1-MAP
Genes (10): MAP4, MAP2, DCX, MAP1S, MAPT, MAP1B, MAP7, MAP1A, MAP6, MAP9
